Paper: PMC4914128
Source: Rummagene, which extracts columns of genes from supplementary tables. Genes are given as human symbols even where the study used another organism, and not in the table's order.

Column: supp_gkw448_nar-00132-n-2016-File011.xlsx-Design_Data-Unnamed_3; supp_gkw448_nar-00132-n-2016-File011.xlsx-Isoform_Coverage-Supplementary_Table_4_Description_of_the_probes_in_the_Nanostring_panel
Caption: SUPPLEMENTARY DATA
Genes (158): ELN RNF2 SNAPC1 TOP2A CLIP2 KDM6A PCGF5 HDAC3 GPX7 ABHD11 TBL2 BAZ1B STX1B PPARGC1A CACNA1C GPRC5B CBX2 GTF2I PCGF1 ROR1 CBX8 DNMT3B RING1 BUD23 CDH2 NLGN1 PIWIL2 STX1A EPHB2 SPTBN2 RUNX2 KDM1A EZH2 CBL LAT2 TCL1A BCL7B VPS37D EIF4H BMI1 CBX4 CBX6 NANOG CACNA2D1 GSE1 EOMES SLC9A1 BCL11B SOX2 FZD9 NLGN2 LIMK1 TDRD1 FIG4 PNPLA8 APBA2 LZTS1 MAP2 USP11 MYLK HDAC1 DNAJC30 CBX7 KDM6B FXR1 ZMYM3 ZMYM2 CLN3 EFNA5 ARHGEF11 TAGLN3 DUSP10 RCOR1 EIF4B ZNF134 TBP POLR1B ACTA2 SLC17A7 FGD1 GTF2IRD1 SNAI2 CACNA1G MCM7 SATB2 HDAC2 SEMA6D LINGO1 NES GRM3 CALN1 SCMH1 EED PRDX2 TBR1 POU5F1 SPART SHANK2 DAGLA DUSP16 FOXG1 RFC2 EIF3B TYRO3 PNPLA6 ANKLE1 TRPC5 POU3F2 PPM1A RCOR2 MLXIPL SRR SPP1 HPRT1 TUBB MYH11 DAGLB GJC1 DPYSL5 TACR1 MEIS3 XRCC6 MEGF8 DPPA2 NOTCH1 ATP1A1 CUX1 HIP1 TMEM270 STK3 NGFR EZH1 GAPDH UNC5C ACTN3 IQSEC2 FOXP1 PCGF2 MAPK8IP2 FNTA PLCB1 PRIMA1 CTNND2 KCNN2 CLDN3 GRIK2 COX6B1 NTN1 NLGN3 ETV5 ZIC1 DUSP3 SUZ12 NRXN1 RBPJ METTL27 ADCY3 B3GAT1
